Gene lists read by software from the paper's tables and supplementary files (Rummagene). Names were converted to human gene symbols, whatever the organism studied; row order is not kept.

Genes (73): ACSS3, ADGRL3, ADH1B, ADH1C, AGBL2, ALMS1, ARHGAP40, ARID4A, BCL11B, BCL7B, BRAP, BRD3, CACNA1C, CACNA1E, CADM1, CADM2, CALN1, CELF2, CNOT4, CSMD1, CSMD3, DAG1, DPP6, DPYD, DRD2, ERI3, FAM114A2, FTO, FUT2, GABRA4, GCKR, GINS2, HLA-C, HS6ST3, INPP4B, KIF2A, KLB, LMX1A, MAPT, MLXIPL, MYO15A, NAT8, NCAM1, NF1, OPRM1, PAX2, PDE4B, POR, PPP1R13B, RABGAP1L, RAPGEF5, RASIP1, RPS6KA4, RSRC1, RUNX1T1, SLC25A37, SLC39A8, SLC4A8, SLC9A8, SORL1, TBX6, TCF4, TEF, THSD7B, TMPRSS5, TNRC6A, TOB2, TSNARE1, VRK2, XPO7, ZIC4, ZNF536, ZNF804A
Column: 41591_2023_2653_MOESM3_ESM.xlsx-STable1-Unnamed_13
Caption: in five ancestral groups and then completed a cross-ancestry meta-analysis. In the EUR meta-analysis, **1**  Supplementary Tables 1–20

Genes (99): ACSS3, ADH1A, ADH4, AMT, ANXA3, BANK1, BDH2, BMP1, BRD3, BSN, C3orf62, CELA1, CHD9, CLDN19, CLDN4, COX7B2, CPT1C, DAG1, DALRD3, DAZAP2, DDIT4L, DIMT1, DMAP1, DND1, EMILIN1, EVI2A, FCN2, FMNL1, FPGT, FUT2, GEMIN5, GGH, GTF2IRD2, GTF3C2, H2AC11, H2AZ1, H3C12, H4C8, HADHB, HYI, IFT172, KAZALD1, KCNJ14, KLHDC8B, KRTCAP3, LARP1, LPXN, MAMSTR, MAPT, MEI1, MGST3, MLXIPL, MTCH2, MYF6, MYO15A, NAT8, NCF1, NEK8, NF1, NTN5, OXGR1, P4HTM, PLA2G4C, PLEKHA4, POLDIP3, POLR3H, POU1F1, PPP1R15A, PPP6C, PRSS16, PSMA3, PTPRF, RAP2A, RBM7, RHOA, SACK1G, SHISA8, SLC4A8, SLC5A10, SLC5A11, SLC6A9, SLC9B1, SLC9B2, SMDT1, SNU13, SPHK2, SUZ12, TBC1D5, TEF, TIE1, TMA7, TNR, TOB2, TWNK, USP28, XKR4, YPEL3, ZNF184, ZNF391
Column: 41591_2023_2653_MOESM3_ESM.xlsx-STable13-Unnamed_1; 41591_2023_2653_MOESM3_ESM.xlsx-STable13-Unnamed_3
Caption: in five ancestral groups and then completed a cross-ancestry meta-analysis. In the EUR meta-analysis, **1**  Supplementary Tables 1–20

Paper: PMC10719093
